Paper: PMC13679144
Source: Rummagene, which extracts columns of genes from supplementary tables. Genes are given as human symbols even where the study used another organism, and not in the table's order.

Column: RA-OLF-D6RA08250E-s001.pdf-1-S12; RA-016-D6RA08250E-s001.pdf-1-S12
Genes (6): RPS13, RPS15, RPS16, RPS17, RPS18, RPS19
